Paper: PMC4074351
Gene lists read by software from the paper's tables and supplementary files (Rummagene). Names were converted to human gene symbols, whatever the organism studied; row order is not kept.

Column: main.nxml--Gene_Symbol
Caption: Genes in the 3 Pathways Significantly Enriched in the Combined Attention-Deficit/Hyperactivity Disorder (ADHD) and Autism Spectrum Disorder (ASD) Dataset, After Multiple TestingABCC1NDE1MYH11ABCC6CHRNA7CHMP1BAATFACACAMYO19NOTCH1KLHL22SNAP29CYP7B1CETN3VLDLRAHCTF1GAD1AACSRHOCWFDC1PDZK1SCN11AANAPC4ABCG2ACTG1ANAPC11CPT1AGALSEPT-10PDCD6IPCLASP2NCAPD3LRRCC1CHATSLC18A3GABRG3CARD9SEPT-1SMPD1CDK4CDK2MYO1AERBB3RPH3ALMVPANAPC2SYCE1COMTSEPT-5
Genes (46): AACS, AATF, ABCC1, ABCC6, ABCG2, ACACA, ACTG1, AHCTF1, ANAPC11, ANAPC2, ANAPC4, CARD9, CDK2, CDK4, CETN3, CHAT, CHMP1B, CHRNA7, CLASP2, COMT, CPT1A, CYP7B1, ERBB3, GABRG3, GAD1, GAL, KLHL22, LRRCC1, MVP, MYH11, MYO19, MYO1A, NCAPD3, NDE1, NOTCH1, PDCD6IP, PDZK1, RHOC, RPH3AL, SCN11A, SLC18A3, SMPD1, SNAP29, SYCE1, VLDLR, WFDC1
